Paper: PMC6719800 (part 2 of 4)
Source: Rummagene, which extracts columns of genes from supplementary tables. Genes are given as human symbols even where the study used another organism, and not in the table's order.

Column: NIHMS1538149-supplement-3.xlsx-I_lost_LSD1_gain_H3K4me1-Gene_Name
Caption: to chromatin genome-wide. Differential binding analysis identified 1,432 lost LSD1 binding sites with GSK-LSD1 (**Table S2A**)
Genes (13): DOK7 MAX MSANTD1 ATOX1 BCL11B NT5DC3 CLSTN1 SLC39A10 MAB21L4 CD300C MLN TCF7 C20orf144

Column: NIHMS1538149-supplement-3.xlsx-J_lost_LSD1_gain_H3K4me2-Gene_Name
Caption: to chromatin genome-wide. Differential binding analysis identified 1,432 lost LSD1 binding sites with GSK-LSD1 (**Table S2A**)
Genes (122): UTRN DOCK9 DCLK2 ASAP1 ABLIM1 TOX2 CPEB3 NCOR2 FAM3C REPIN1 ATOH1 ATG4D ADRA1B CCND3 KRT8 BIRC3 LRRC8B RAB40C EIF4EBP1 MAJIN CBX6 C2CD2L LRRC20 PPL TSPAN14 NOMO3 GRHL3 ONECUT3 BRD4 LRRC37A RIMS2 ENSA IL17C KCNIP3 ADAMTSL3 SIPA1L3 KHDRBS3 PPARGC1A ESRRB RALGPS1 CCDC86 RASSF6 ATP8A2 CLDN7 MBP TIAM1 TBCD BBOX1 COQ2 TRABD2B FRY ERCC1 THBS2 SLC44A4 GLDC FGF1 NUDT14 GAD1 IGFBP3 UQCC1 CYP26B1 EPCAM CCDC12 LIMA1 PRKCH HOMER3 ARHGEF4 PLIN2 CYB561D2 CLDN1 ADAM8 LRRC8D EFR3B DLK1 LTBP2 KRT80 ZNF746 AMOT MAL2 CALB2 CRISPLD2 MMP11 TMEM125 PARD6B FAM186A MAFB ID1 TCEA2 SMURF2 EEF2K COL9A2 NGFR EPHX3 COL18A1 DDAH1 GALNT17 TMEM14A LNX1 ABLIM2 POLR1D PRRG4 LIPG ADGRL2 NGF GRB7 UTS2R CDH18 PARD3B RYK NFATC2 NEDD4L CDC42EP1 CRYAA CLXN CIDEA PPA1 ELFN2 SYK NADSYN1 LCN12 NINL ARHGEF10

Column: NIHMS1538149-supplement-3.xlsx-K_gained_H3K4me1_H3K4me2-Gene_Name
Caption: to chromatin genome-wide. Differential binding analysis identified 1,432 lost LSD1 binding sites with GSK-LSD1 (**Table S2A**)
Genes (27): PSMG4 DEGS2 SNAI1 NUP210 NPDC1 NEK6 RUNX2 ELF3 PTMA TMEM131 CLIC6 FGFR3 ARHGAP45 NFIC CD6 EFEMP1 ECHDC3 ARHGEF10L SPNS2 KCNN4 ASAH1 MMP9 MGRN1 CCBE1 GTF2I AREG BCL6B

Column: NIHMS1538149-supplement-3.xlsx-L_lost_LSD1_gain_H3K4me1_me2-Gene_Name
Caption: to chromatin genome-wide. Differential binding analysis identified 1,432 lost LSD1 binding sites with GSK-LSD1 (**Table S2A**)
Genes (17): TPRN SDK1 SPTLC2 C14orf132 MUC20 OVOL2 SNAI3 RDH13 KYAT1 CHST6 GRAMD4 CORO2B RHOF NOTCH3 GABRR2 SLC12A7 KSR2

Column: NIHMS1538149-supplement-2.xlsx-A_GSK-LSD1_UP_GENES-GeneName
Caption: or DMSO, RNA-seq differential gene expression analysis identified many more genes as upregulated (863) (**Tables S1A**)
Genes (845): DNAJA4 FA2H CDK5R1 ARHGEF10L CA2 PNMA2 EPAS1 CLTB SPTBN2 TSPYL5 NOTCH3 ACBD4 SECTM1 ARHGEF4 RINL NFASC PADI1 BARX2 CAPN12 AP1S3 KRTDAP KLK10 RTKN2 RGS16 BSPRY TLCD4 LGALS9 SCCPDH WDTC1 TBC1D30 FCGRT ATP9A CYP24A1 CTNNBIP1 KLHL2 NFATC2 SLC44A2 OVOL2 MAP2 ODC1 ID3 SOX7 PTTG1 TMEM62 ATG4D ARFGEF3 PLA2G4E GSTP1 RAPGEF5 RBP7 CRACR2B CASZ1 ABRACL NLRP10 SLC4A11 CDSN GOLGA7B RAPGEFL1 CHMP4C GRHL1 SYT8 GAB2 TMED4 AACS TFCP2L1 CYSTM1 CSPG5 IGSF9B ARRB2 TMEM125 PACSIN1 EVPL PGPEP1 TTC9 JUP LLGL2 ABHD4 SLC20A2 KLF4 AKNA MCTP1 HES5 CPVL ABLIM1 BIRC3 IL1RN CBX6 TDRD7 PLEKHH1 SHC4 SRC FAM221A KLK6 PYGB SPRR2D P2RY2 GOLT1A CXADR C2CD2L DOP1B PLAAT3 ADAMTSL4 CIAO2B SEC11C NECTIN4 LTBP3 FNBP1L UNC13B ANKRD65 ADIRF MMP15 SLC48A1 PRSS3 ZMIZ2 TRIM29 COL18A1 TM7SF2 PGAM5 RAB3IP TGFBRAP1 A2ML1 NOS1 REEP6 CBX7 RASSF5 EMC10 SACK1C CLDN4 MAP7D2 RPS6KA2 SLC43A3 WDR35 PLEKHA7 ERICH5 ALDH1A3 AGAP1 EPCAM ABCC3 PRSS22 ABCA12 ADAP2 ARL8A VIM GRB7 ZNF185 SMIM3 CORO2B CELSR1 SLC25A23 KIAA1671 ITGBL1 LTBP2 ARL4A TST FIG4 PDRG1 NET1 ASPNAT RALGPS1 KCNH3 TTC39A LURAP1L GDPGP1 STOM RIPK3 PTHLH ENTPD3 NPDC1 AGAP2 ACADSB SAMD12 CGN TMCC3 ALOX12B STAP2 ENPP4 CRISPLD2 ATP6V0E2 TRPV3 SIGIRR FUT2 CAMK2B CTSD RHOV SLC17A5 IDS LRATD1 GGT1 TUBA4A SULT1A1 MMP11 KLRG2 SERAC1 PAK6 SLC31A2 YIPF6 RBM47 IGSF9 COL4A4 NIPSNAP1 IRF5 TMEM139 LNX1 B4GALNT2 SLC2A11 TMEM63A CRTC1 BNIP3L PTGES SYNGR2 NT5DC3 VAV1 IVD NPNT SATB1 DNAJC6 PNP CST6 ZBTB48 MNMIP1 TFAP2C RANGAP1 CARHSP1 ADAP1 LMO7 BNIPL PLAUR CAPN8 KRT75 VAMP2 WNT7B RASSF10 GUCY1A1 GPX2 C1orf74 SLC25A19 KIFC2 IL1B XDH PLS1 ADGRF4 RHOF RPS6KL1 KRT6A GRTP1 GPD1L SLC20A1 KLK8 UGCG NEIL1 SLPI HR NRARP PPL GLB1L2 MGST1 CALML3 GCHFR MEIOB ZEB1 MOB3C NMNAT3 DDAH1 PLPP2 ZDHHC21 BICD2 FN3K LYPD3 ZDHHC2 MBP FLOT2 SLC44A3 DENND11 PRODH EFCAB12 LOXL1 HES2 SARM1 NDE1 TSPAN15 LRRC4 IGFBP2 SOX6 CNPPD1 IL18 HAS3 EML5 DBNDD1 ILDR1 TDRP BCAM MICB AMOT ATP6V0A1 NSUN7 MYO5C CHRNB1 CERS4 ENTPD2 E2F2 SAA1 ICA1 SLC10A6 PKN1 NIPAL4 CELSR2 RAB19 RALGAPA2 PRPS1 ADGRG1 IGSF3 OXTR UPK1B SEMA4A CELF2 EPN3 RNF166 CWH43 AFAP1L2 COL4A3 REEP1 ETV7 FOXQ1 TMPRSS13 TEC NMU EPHB2 MFSD6 DLG3 ASS1 PARD6A ARRDC1 ISYNA1 PPP2R2C PRXL2A AIF1L WNK2 CALB2 TJP3 MOAP1 KLK11 SRPX2 RNF182 NADSYN1 KCNQ4 EXOC3 CYB5R5 GPR37 LRRC20 SPRR1B RPAIN JTB LRRC8B GCA STAU2 SERPINB9 SNAI2 CLDN1 TMEM45B MANSC1 UPP1 MIOS PCCB HES7 MAB21L4 TSTD1 FGF2 RAB11FIP1 ATP2C2 CST3 SERPINB8 VGLL1 HTR1D LIPG ADCK2 CCNJL RNFT2 BLTP3A FOXE1 EPHX3 FBXO25 SPRR1A NUP210 KRT6B DENND3 ALDH3B2 FLNB HPCAL1 CAMSAP1 MISP GLS2 SOWAHB TMC4 NRK PRR36 MYD88 PCGF5 KCNJ11 KRT24 ACSL1 SEMA3B KLHL26 ZDHHC23 STXBP1 TGM1 SH2D4A MAP1S CARD11 DENND1C EPS8 SMKR1 LARGE2 PODXL ELFN2 ID1 STC2 RETREG1 SERPINB1 SEPTIN9 DAG1 AGPAT3 TMTC1 SLC9A7 REEP2 FBXL16 RHPN1 TMEM229B ZNF620 NWD1 BMP8B DEAF1 BDH1 SPRY1 SH3GLB2 PADI3 KHK CRB3 ATP8B3 BAG2 CREG1 JMJD7 ENSA PALD1 GSR RNF208 CCNA1 PPP1R9A GOLPH3L LARP1B CAMKK1 BAG1 CAVIN2 HOOK1 GJB4 NALCN PRSS16 TRPT1 P4HTM VSIR TACSTD2 SLC2A1 B4GAT1 GAD1 SMDT1 NEURL1B RAB17 ARHGAP27 CFD GPR160 PLA2G4D ADGRL1 NRXN3 HAP1 FAM110C DUOXA1 ULK3 CLU TMEM86A C6orf132 TPM1 ERBB3 PNMA8A ESRP2 PRDX5 NEBL ARHGEF16 PRDX3 LMTK2 COL8A2 DOCK9 STAMBPL1 ARVCF MUC1 QPCT NLRP2 BID ANKRD18A IMPA2 CDH2 HSD3B7 GKAP1 LAT2 FLNC HDDC3 LRRC8A EIF4E3 ADGRE2 BBOX1 TMEM265 TLL2 EML6 TRAPPC9 GPI ARRDC4 COBL PADI2 IGFBP3 RASEF MACC1 RTN3 COQ9 REPIN1 PLAT MYCBPAP KIAA1958 GLRB ASRGL1 EFNA3 TSPAN1 CEBPA ARHGEF37 SVIL CXCR2 C2orf15 CHST6 KLK7 TNS4 ZBTB7B ALDH4A1 GRHL2 ICAM1 TPD52 HAGH TPRN SAPCD2 C1QTNF6 AQP9 SYK TMPRSS4 FAM120AOS TMEM79 SH3BGRL2 FYCO1 ACP6 ST14 BICDL2 SUMF1 EPS8L2 RWDD2A GIT1 PARD3B WFDC5 SGPP2 DMTN NPTX1 POLL ABCA2 NEFH PLD6 CEMIP SLC6A14 KLHL36 CASTOR1 SLC29A2 GCH1 ADAM15 ME2 KSR2 NFKBIZ KYAT1 HCAR2 RAB3B DSG1 VWA2 EREG LAMP3 SCN9A FOXA2 VSIG10 ENO2 HSPA4L SULT2B1 SALL2 SLC15A1 PI3 TUFM VWA5A STRBP PRR15 HSH2D TRAP1 KRT8 ADD2 CNKSR2 POLR1B EXOC6 B3GNT3 TM4SF1 NLRX1 MARCHF9 PARM1 AFDN TRNP1 IL1R2 NGFR AQP3 MEIOC IL36G HK2 PLA2G4F ABCG1 TBC1D8 CADM4 DUSP6 SCAMP2 SEMA3A CLSTN3 MINDY1 CCDC88B SLC6A11 UNC5B SEMA4D FXYD3 E2F5 CA10 IQANK1 GPM6B CD24 KIF13B FADS3 FXR2 SCEL MYO5B CPNE7 SLC46A1 EPS8L1 SQOR FHOD3 FAAH CNNM3 DNER KLK9 OSBPL2 TCEA3 PLA2G3 RMND5B LIF MARVELD3 MXD1 FMNL1 ABHD17C CYFIP2 LY6D IVL ZSCAN16 PODXL2 NR4A1 RABGGTA CXCL16 SPTAN1 RHPN2 SORT1 ABCA3 GSAP GNE SLC44A4 TMEM170B EPPK1 CIDEA ADRB2 SCG5 PSD4 KRT18 IL36RN MAFB SH3YL1 CTC1 CD82 MAN2A2 KRT17 ELOVL7 C1GALT1C1 SPNS2 ATP6V0C CENPV HES6 CYB5A FUT4 PXYLP1 THBD PDGFB GRHL3 NOXA1 ENTPD6 SYNM SLCO4A1 MAP1B CCDC88C MGAT4A TMPRSS11E TDRKH GGT6 ZNF165 FGFBP3 FBLN2 PCDH1 MOCOS ADAMTS17 DHRS3 RAB36 PIP4P1 JADE1 AKTIP EOMES CKB DUSP10 ZFHX2 GLDC TXNIP SLC22A23 GPRC5A PLB1 FZD5 ABLIM2 SLC27A2 TNFAIP2 KRT6C TMEM14A FGF11 HSPA2 CLDN7 EPB41L4A KRT80 IRF6 OCLN PTK6 CCND1 KIT KLK13 PCSK6 PCBD1 TBC1D4 TMEM106C CLIP2 USP2 C1orf115 SPINT2 SMOC1 SLAIN1 TPPP CRCT1 LCN2 PLEKHG6 MIF4GD METRNL PACS2 GSDMA ARHGAP45 CRYBG2 NIPA1 PICK1 FUT3 PLLP KCNN4 ACP5 SMPDL3B PIM1 COCH PHF10 TMC5 CSTB NCCRP1 PPFIBP2 FRY FARP1 SAMD10 GRAMD2A ANKRD22 IMPA1 THEM6 MTARC1 SERPINB2 AHNAK2 DCDC2 ATG16L2 APOBEC3G TM7SF3 PKP1 MAML3 NIBAN1 SLC25A4 SCNN1A SORBS2 SLC45A4 MYEF2 NBEAL2 PLEKHB1 ERMP1 IFITM2 MKNK1 MAPK13 ARHGEF10 SLC7A4 BKGD RAB3D SHANK2 RHCG SERTAD4 UBE2D4 TFRC SLC46A3 UPK2 BEX2 RAB25 ATP8B1 GATM ZNF48 MARCHF2 UCHL1 CRAT GSE1 PROM2 SLFN11 SVIP RRAD SBK1 ANO1 TOP6BL CMTM4 HSD17B8 WRAP73 HSPB1 B4GALNT3 ESPN AIFM2

Column: NIHMS1538149-supplement-2.xlsx-B_GSK-LSD1_UP_TFs-GeneName
Caption: or DMSO, RNA-seq differential gene expression analysis identified many more genes as upregulated (863) (**Tables S1A**)
Genes (93): IL1B CARHSP1 CLU ZEB1 BAG1 SYK TFCP2L1 PTTG1 ICAM1 HES7 FOXE1 CTNNBIP1 HES2 VAV1 MYD88 ZNF620 NR4A1 JADE1 APOBEC3G KLF4 RNF166 E2F5 SALL2 GRHL2 EPAS1 FOXA2 ADAMTS17 JUP KIAA1958 SOX7 OVOL2 SATB1 SEMA4A LGALS9 DEAF1 RIPK3 POLR1B IRF5 BARX2 IRF6 HR TRIM29 SIGIRR FOXQ1 CASZ1 HES6 SNAI2 ZNF185 CERS4 ZSCAN16 MACC1 VGLL1 PRDX3 PCBD1 AKNA CARD11 RAPGEF5 GRHL1 MXD1 NFATC2 REPIN1 E2F2 ZBTB48 ID1 CREG1 ZFHX2 CRTC1 ARRB2 NOTCH3 MAFB EOMES KIT CEBPA PCSK6 TRAPPC9 ID3 PIM1 HES5 LARP1B NRK MAML3 SORBS2 ZNF165 GRHL3 ETV7 MYEF2 NFKBIZ POLL TFAP2C NEIL1 ZNF48 ZBTB7B SOX6

Column: NIHMS1538149-supplement-2.xlsx-C_GSK-LSD1_DOWN_GENES-GeneName
Caption: or DMSO, RNA-seq differential gene expression analysis identified many more genes as upregulated (863) (**Tables S1A**)
Genes (347): FGD6 PLOD1 TYRO3 GLI3 SGO2 HYCC1 VEGFC NRAS ANTXR2 MLLT11 SUGCT COL4A1 PHLDB1 FLRT2 CPLANE1 SEMA5A LEF1 DOCK10 BCHE LETM2 LIPA SSR3 PEG10 KITLG RHOQ IFT57 CEP128 RBMS3 CKAP4 CDH11 SCARA3 ADAM10 PYGO1 ARMCX2 PRSS12 PGAP4 IFNAR1 ZHX1 MAMDC2 SLC12A2 HIVEP3 CCN2 IGFBP6 MEIS3 DZIP1 HOXD8 CSRNP3 ZFP36L2 ARHGAP21 GGH NID1 RTTN C1R FAM114A1 ARMCX1 TOP1MT PRCP SGTB ITM2C SERPINH1 NRG1 POPDC1 IFIT3 NACAD GLCE PLEKHO1 FKBP14 SDK1 CERCAM GLI1 CYBRD1 MID2 C1S GPR161 FAM171B SERPINE2 AMIGO2 SORL1 GDPD5 PRKAB2 CD1D IFI6 PCSK5 NEFL GNG2 COL27A1 COL6A1 P3H3 SYNE3 JAK2 NAV1 B4GALT6 PARPBP NRCAM EFNB3 RTN2 L1CAM YIPF5 MATN3 COLGALT1 TGM2 LAMC2 ABCA5 GPC6 FRMD4A BOC GLT8D2 CPM DOCK1 TWSG1 DSEL ARHGEF40 COL22A1 FHL1 ALDH1L2 ANXA6 ANTXR1 LAMB1 RPL22L1 PDE5A CMBL NAV3 LAMC1 DIXDC1 KNL1 UGP2 P4HA1 PAPSS2 RFLNB AKT3 SLC2A13 ABI3BP ITPRID2 JAZF1 MICAL1 GALNT10 TNF GASK1B PCDH7 IL33 SCN2A FRMD6 BIRC2 WNT5A IFI30 MYH15 TRAM2 POU2F2 RASA3 BMP1 PCTP JAG1 GOLIM4 PLOD2 OAS2 SOAT1 GNG11 CPED1 SYT1 ITGB1 TLR3 MFAP5 DPYSL3 BLVRB MPDZ L1TD1 ARID5B TSHZ2 COL5A1 SYNE1 CSF1 ANO4 KLHL5 TNIK KLF6 PIGK PTPRK IFI44L POMGNT1 LOXL2 PLAGL1 SCPEP1 LPCAT3 PANX1 TNS1 ETS1 ITGAV CCDC34 SAMD9L CA13 INHBA S1PR3 SEC24D IGFBP4 CMTM3 C18orf54 SLC16A7 TGFB1I1 XYLT1 DNAJB4 SDK2 ZNF711 IL24 HEPHL1 OSBPL6 KLF10 BCAT1 CFL2 LARP6 TBC1D8B SV2A NTN1 SLC7A11 ARHGAP31 DSE MMP19 ZNF618 P4HA2 SNX7 MME ITGA1 CDK2AP1 LGALS1 STON1 CTNNAL1 PUS7L ADAM23 GPR176 PDGFC AADAT GJC1 EHD3 SLIT3 GDF11 NRSN2 ST8SIA4 PDIA5 CSPG4 ITGA4 MAP1A MMP14 MX2 TCF7L1 VCAN EVA1A CDK6 LHFPL6 MAML2 CREB3L2 MARCKS OLFML3 RAB27A TOX COL4A2 IL6ST HMCN1 PTGS2 NUAK1 CEACAM1 MAN1A1 COL12A1 GPX8 IL7R FBN2 ACO1 GHR PDE4DIP IFIT1 AP3S1 PLA2G7 EXTL2 SYNPO TMEM263 IFI44 KIRREL1 DDX60L NBN TPST1 CDK17 GALNT14 RNF14 ENPP1 OSTC LAMA1 SULT1E1 TIMP1 SMARCA1 ACVR1 NXPE3 WDR41 HACD4 CCDC80 DAB2 SDC3 HAS2 DOCK11 EFEMP2 NEDD9 SGCB DENND2B PID1 MMP2 POSTN COL8A1 DSG2 STRIP2 ITGA5 KDELR3 COL5A3 TRPC1 MELK SLC8A1 IL31RA ASIC1 COL5A2 TGFBI RPS6KC1 SLC4A4 HLA-C CNTNAP1 THY1 MAGED2 TENT5A ITM2A FGF5 TMEM98 MPP1 ANKRD50 PLA2R1 TUBA1A HLA-B PCDH18 DRAM1 MTMR2 SPARC TRPS1 TENM3 MYLK MAGED1 ENG ROBO1 SRPX HERC5 SEMA6D TCF19 ARMCX4 CALU

Column: NIHMS1538149-supplement-2.xlsx-D_GSK-LSD1_DOWN_TFs-GeneName
Caption: or DMSO, RNA-seq differential gene expression analysis identified many more genes as upregulated (863) (**Tables S1A**)
Genes (37): SMARCA1 JAK2 DZIP1 JAZF1 LEF1 KLF10 TSHZ2 GLI1 ZHX1 RNF14 PLAGL1 MID2 GLI3 FAM171B ZFP36L2 TRPS1 TGFB1I1 LARP6 KLF6 ZNF618 POU2F2 MEIS3 TOX NRG1 CREB3L2 HIVEP3 ZNF711 HOXD8 MLLT11 TLR3 ETS1 ARID5B TCF7L1 CSRNP3 WNT5A TCF19 TNF

Column: NIHMS1538149-supplement-2.xlsx-E_2-PCPA_UP_GENES-GeneName
Caption: or DMSO, RNA-seq differential gene expression analysis identified many more genes as upregulated (863) (**Tables S1A**)
Genes (1131): MFSD6L CXCR2 NMU GLRB RAB38 SLC44A2 IDS EPB41L5 CAMSAP1 TOB1 NIPA1 EGR1 IVD TMEM63A CHMP4C PPP2R2C UBXN2B GCHFR MFSD6 HCAR2 RAB27B TSPYL5 SEMA3B ATP9A ZFAND6 STOM ECH1 MUC1 WNK2 GRHL2 KIFC2 FNBP1L RNFT2 MAML3 SRGN MARCHF2 DLG3 CD55 CSTA TST DSC2 UNC13B ELFN2 SEL1L3 ZMIZ2 CCDC106 CRACR2B RTN4RL2 TMPRSS13 SMOC1 IMPA1 TARBP1 SERAC1 SQOR PAK6 XK MXD1 GLUD1 DYSF CALML3 MMRN2 TMPRSS4 ARL4A ELOVL7 S100A8 RNF44 UBALD1 FOXN1 ITGB4 LMO7 DKK4 CLU PKP1 SLC39A10 RAB3B TSTD1 PNMA8A PRR36 SNCA HES6 ASPNAT ITGB2 MGST1 CNKSR2 CDK7 CASZ1 PROM2 EFR3B PDRG1 MYO5B LACC1 SYK AGAP1 CDH2 MCUB GBP6 PLPP2 TFAP2A EIF4E3 CMTM4 LIF FZD6 CLSTN3 KRT8 SEC23B SYF2 CIART SERPINF1 CTXN1 FUT2 KRT80 E2F5 SHANK2 AP3M1 PARM1 CARHSP1 BCL2L11 SACK1C SMDT1 ZNF182 TMEM79 VPS13A NPEPPS CHRNB1 PLEKHA6 ATG4D DNAJC6 SLC29A2 ICAM1 BNIPL PADI1 NIPSNAP1 REPIN1 FIG4 OLFML2A ANKRD18A IL20RA CKB SPSB3 ARFGEF3 RASSF10 COPS8 DENND11 ACACB SVIP CIAO2B MCRIP2 CMTM7 ARVCF RNF208 BLACAT1 KCNH3 POLR3E GCLC LYPD3 CFB PI3 SPRY1 SBK1 CYSTM1 MAST4 ZSWIM4 WRAP73 DST STEAP4 RAB40C LGALS8 GSTP1 NIBAN1 SAMD12 ZBTB48 SEMA4D ELL3 SLC2A3 KLK8 TOM1L1 NFASC COL4A3 PTGES NR1D2 ALDH4A1 SPINK5 NCOA7 ARHGAP27 DUSP6 HOOK1 TRAP1 FAM107B SMPDL3B SNAI2 CAMK2B GSE1 NGFR AFDN TMEM229B ADGRL1 ENTPD2 COL18A1 NPDC1 MTHFD2L BCAM STAU2 RBP7 SORT1 FMNL1 SLC2A11 SLC2A1 BLNK CHST6 SLC43A3 TMEM14A TLCD4 ARSG PODXL CRB3 IRS2 GPRC5A PTK6 STRBP LGALS7B GJB6 TRIM2 ACP5 SOX7 CRYBG2 ATL2 CADM4 SLC7A4 SMIM3 ESRP1 NWD1 ABLIM2 ADAMTS17 ARHGAP44 RAB3IP DOP1B LIPG PLB1 ENTPD6 DEAF1 NDRG1 SCG5 NMNAT3 ID1 ZDHHC23 ZSCAN16 CFAP298 MITF PPP2R5A PRODH SLC6A14 PLEKHB1 ABLIM1 PLEKHA7 FBXO25 DENND1C NUP210 DCDC2 MSANTD4 RAB17 DUSP10 SFXN4 CREG1 UNC93B1 FRY WFDC5 FOXE1 WDR35 KIAA1958 TBC1D30 SIGIRR RAB3D GCA SAPCD2 PRSS16 CPNE7 GCH1 NIPAL4 MYEF2 HSPA4L KPRP MYO5C LOXL1 PHYHIP C2CD2L WNT7B HBEGF ADAMTSL4 ABCC3 AIF1L FN3K CMTM8 KLRG2 VAMP2 FYCO1 SERTAD4 RIPK3 MUC3A DENND4C IL36G DMTN BID IGFN1 TBC1D4 PKN1 PLAAT3 IGSF9B TMOD2 NRARP ANO1 RINL AIG1 SPTBN2 MAB21L4 TMEM170A CTC1 ABHD4 ANKRD22 ALAS1 REEP6 IER3 EPPK1 INAVA OSBPL2 CD46 OVOL1 GAD1 CLIC3 HSH2D HOXA10 MAP1S NBEAL2 SLC4A11 CAST AFAP1L2 ABCA2 FRMD5 PLEKHG6 SLC46A1 MEIOB FXR2 SERPINB9 CLTB VSIR EIF1AY ABCG1 FUCA1 SLC31A2 FLOT2 SLC12A6 CRTC1 CD24 SPRR3 LRRC20 MPV17L RBM47 SULT1A1 CALHM5 SULT2B1 AGPAT3 SORBS2 ADCK2 LYPD5 ARL8A CRYL1 SCAPER PADI3 HAS3 TFCP2L1 TMPRSS11E NEIL1 CRAT NUDT14 CA2 IL1R2 MOCOS SQSTM1 CPTP CGN PITPNC1 TDRP ME2 NUPR1 CCNJL CBLC DAG1 SPATA2L CA10 NRK SCAMP2 TGIF1 CAMKK1 SLC17A5 NCR3LG1 MYCL ABRACL CRCT1 DNMBP ALDH3A2 EPCAM LRRC4 PER3 NLRP2 HMSD WDTC1 ATP6V0A1 PRKAA2 FOXQ1 MMP15 ETV7 SAMD10 ARHGEF10 WDSUB1 BMP8B LCE3D BTF3L4 VGLL1 HSD17B8 IL1RN NUCB2 OVOL2 EPS8L1 HINT3 FADS3 LIPE SLFN11 UBE2D4 TLL2 SLAIN1 C19orf33 ATPAF1 LRATD2 SLC48A1 CCND1 MTSS1 SMIM22 GPD1L HTRA1 PLLP CELSR2 CTSH MSLN CFAP300 SH3BGRL2 CAAP1 KCNMA1 TRIM29 HOXD9 SH3YL1 TDRKH GPR160 TPP1 ZDHHC2 THEM6 OCLN QPCT BRWD1 SLC6A6 RAPGEFL1 EPHB2 TRIM8 PRDX5 PRSS8 GAB2 CELF2 ABHD17C LURAP1L ADAP2 EFCAB12 MAL2 RETREG1 IL18 OLA1 AGAP2 ARAP2 PTHLH A2ML1 MAP2K1 ZNF83 ADM2 CAPNS2 YIPF6 PXYLP1 MOAP1 NPTX1 ILDR1 AKNA ECHDC2 ERICH5 FUT4 IRF2BP2 FARP1 HES2 KIAA1671 COL13A1 ODC1 DBP INA LGALS9C GNE RNF166 SLC44A4 GIT1 VLDLR KLHL24 GGT6 TMEM86A RAB11FIP3 TM7SF3 MYH14 EPB41L4A STAMBPL1 C1GALT1C1 CASP4 CHST7 CCDC88C FA2H RASIP1 MKNK1 MPST CYB561 GCFC2 SPRR1A PLAUR TTC9 KIF13B EPHX4 SPIDR RYR1 VPS13C NLRP10 FAM241B TM7SF2 SRMS ZNF185 SBSN VAV1 TPD52L1 EMC10 SLC67A1 SYNGR3 MGAT4A ADD2 GRB7 NSUN7 APH1B GLB1L2 HSD17B2 EVPL ATP2C2 PHLDA1 IL7 RHPN1 LSR LGALS9 CEBPA PSTPIP1 SLC44A3 STC2 CDSN PNMA2 ASNS ASRGL1 PGAM5 PLA2G4F ZFYVE28 BICD2 PADI2 ANKRD65 CPVL GLTP B3GNT3 VIM KLF4 GOLT1A CACNG4 RHOF LAMP3 ABCA12 CORO2B HK2 HES7 CYP24A1 IGFBP3 SYNE2 UPK1B PLEKHH3 HSD3B7 FGF2 NT5DC3 ITGBL1 CYB5A ADGRE5 ARRDC4 DBNDD1 RALGPS1 ABHD6 PGF RASSF5 ST3GAL3 MAFK SNX10 KRT75 SH3GLB2 STXBP1 FLNC ARHGEF4 PARD6B A4GALT SOX6 FAM120AOS SYNGR2 MBP PPFIBP2 DHTKD1 MICB TNFAIP2 C2orf15 BBOX1 LYSMD2 SMOC2 HSD17B7 KLK5 TMEM265 ENTREP1 UPK2 SLC38A2 BAG2 HAGH PALD1 PCSK6 TPT1 SATB1 WDR31 ICA1 TBC1D8 TMEM106C NECTIN4 ALOX15B CBX7 PLAT BSPRY CBX6 SCD5 PNCK AKTIP TFAP2C ACVR2B ERBB3 GPX2 DMPK CRISPLD2 EZR TCEA3 RPL13A PACS2 KRT16 SLC22A23 SEMA3A SLC25A10 NR2F6 SLC25A19 TSPAN15 MAN2A2 GPX3 BNIP3L ACBD4 ASS1 FTH1 RAB36 ENSA RGL3 PACSIN1 IFITM2 DHRS3 CAPN8 CDK5R1 KSR2 IRF5 EPS8L2 KRT18 CA12 BIRC3 DUSP4 MARVELD3 TOP6BL NFATC2 PARD3B B4GAT1 ISM1 CIDEA ULK3 CYSRT1 VWA2 RGS16 PIM1 TPD52 GSDMA HR IQCB1 CCNG2 POC1B SLC16A3 KLK9 FUT3 NRXN3 MAFB PLA2G4E PM20D2 DEGS2 CALB2 GRAMD4 PCGF5 WEE1 VEGFA JTB PRR15 MIF4GD FBXL14 LARGE2 KRT6B MPP7 SIK1 RHPN2 MISP SGPP2 RHCG CFD SERPINB1 CAMSAP3 IL36RN AIFM2 ATP6V1B2 UGCG GSAP CXCL16 SERPINB3 SBF1 C1orf74 IQANK1 HSD11B2 C1QTNF6 FBXL16 LY6D SERPINB8 DPP4 GATM GRHL1 OXTR RAB25 LARP1B PRKCH HID1 ADGRE2 UCP2 SPINT2 ACADSB MCOLN2 GPM6B PHACTR3 SUMF1 RPS6KA2 VSIG10 SPNS2 TGM1 DDAH1 PRSS3 GGT1 EML5 ADGRG1 CTNNBIP1 LRPPRC NOXA1 IVL CLDN1 SHC4 PRXL2A FZD7 AQP3 HSPA2 TMEM45B VWA5A ENTPD3 PEX1 LLGL2 ATP8B1 RAB11FIP1 ADAP1 BEX2 FOS SOWAHB ZNF48 CYFIP2 MTUS1 EREG MIOS NOS1 CERS4 TMEM62 FGFR3 ADGRF4 PDGFB RBM38 KLK6 UBE2H PLS1 PRRG4 P4HTM SCCPDH TMEM106B KCNJ11 NET1 HSD11B1 GOLPH3L MACC1 CARD11 USP53 CXADR GDPGP1 PSEN2 LGR4 LRAT MAP3K5 RGS2 ADAM8 EXOC3 TPPP TMC5 NR4A1 CCNA1 TRPT1 KLK11 NR1D1 CCDC125 TSPAN1 FCSK DNER PIP4P1 COBL CTSD SLC25A23 PLEKHA3 USP2 NEBL METRNL OSBP2 COQ8A FAM110C CNNM3 FGFBP3 GOLGA8A HPCAL1 ST6GALNAC2 SALL2 CRELD1 TERF2IP RAPGEF5 MAP2 ARHGEF37 GLDC GJB4 NALCN CARMIL2 TRNP1 NADSYN1 TMC4 TXNIP SLC9A7 SYNM HS3ST2 ENO2 FGF11 SLC10A6 MXI1 KIT SCNN1A LRRC8B REEP2 LRATD1 TRAPPC9 STK26 CAVIN2 BLTP3A TYSND1 LCN2 ESPN NFATC4 LTBP3 UCHL1 NTSR1 HES5 EPS8 PERP PODXL2 TTC39A SLPI APOBEC3G RTKN2 ARRDC1 PLA2G3 SSX2IP XDH CST6 SHTN1 ABCA3 PLEKHH1 RASEF NEFH PLA2G4D PHF10 ZNF620 TMEM139 TUBB3 SCN9A TNNI3 CALML5 KDSR PRSS22 TMEM125 SLC46A3 TNS4 FHOD3 MCL1 ARHGEF10L SEC11C PICK1 ACOT7 CSPG5 PYGB LAT2 GRHL3 TM4SF1 CMIP NPNT ALDH3B2 RABGGTA EML6 TRPV3 PPA1 TMEM170B ZNF165 MYCBPAP CLIP2 MMP11 MINDY1 SARM1 ARRB2 ZEB1 MCTP1 KLK13 BKGD CAB39 ZNF750 FXYD3 RTN3 GAS2L3 SLCO4A1 GET4 TICAM1 JADE1 FAM25A KYAT1 HSBP1L1 SPATA6L CENPV MAPK13 AQP9 RAPGEF4 COCH EPN3 LRRC8A PLCH2 ATP8B3 BRI3 IRF6 RANBP9 TFPI2 ZNF664 SERPINB13 RRAD SINHCAF GLS2 ADIRF RNF182 NEURL1B REEP3 MAP7D2 PARD6A CYB5R5 GPNMB SLC20A1 PRKX WNT9A CSTB PCM1 DERL3 TUT4 AVPI1 GRAMD2A SLC20A2 COX7C S100A9 PHLDA2 BICDL2 KLK7 TMEM184A KLHL26 PARP4 KCNN4 REEP1 ARHGEF16 PCCB MEIOC ENPP4 SPRR1B IER2 LNX1 TGFBRAP1 NLRX1 EPHX3 CLMN DSG1 IGSF9 B4GALNT2 TACSTD2 KRT15 CASTOR1 BIK SH2D4A C6orf132 PCDH1 TPRN AMOT SLC27A2 DOCK9 KLHL36 FAM221A CLN3 BAG3 ISYNA1 EHF ACSL1 ZXDC MANSC1 S100A6 CFLAR ACP6 AP1S3 DNAJA4 SLC45A4 KLK10 FLNB ETV1 SCEL FZD5 CFAP251 ATP6V0E2 PTTG1 GSR EOMES RHOV HDDC3 EXOC6 DNAH2 FCGRT KRTDAP FBLN2 TMTC1 LIPH ZBTB7B CPT1A SACK1B PCBD1 ASAH1 THBD RALGAPA2 ZDHHC21 GK5 HTR1D SLC1A4 AKR1C3 IL1B RAB19 EPAS1 ZSCAN31 ESRP2 STX19 LMTK2 KLHL2 KHK PNPLA8 EFNA3 C1orf115 SAT1 SPPL3 SLC15A1 MOB3C PGPEP1 CLIP4 SNX1 RWDD2A ANGPTL4 E2F2 FOXA2 POLL PMAIP1 SIPA1L3 UPP1 RPS6KL1 SECTM1 GPR37 TEC RNPEPL1 PPP1R9A CLDN7 PPL ALOX12B ERMP1 NAGS RIPK2 SRPX2 BARX2 PPP1R26 MROH6 GRTP1 IMPA2 CEMIP AHR CLDN4 SMAP1 SLC25A4

Column: NIHMS1538149-supplement-2.xlsx-F_2-PCPA_UP_TFs-GeneName
Caption: or DMSO, RNA-seq differential gene expression analysis identified many more genes as upregulated (863) (**Tables S1A**)
Genes (133): PCSK6 ITGB2 MSANTD4 BARX2 HES2 FOXN1 CARHSP1 NRK ZNF664 FZD6 DEAF1 SALL2 CFLAR ZXDC AHR NFATC2 EPAS1 HR ID1 RAPGEF5 HOXD9 SNAI2 MYCL TRIM8 LSR FOXA2 APOBEC3G PCBD1 TFAP2A MYEF2 NR1D2 RIPK3 SIK1 IRF5 RIPK2 SLC39A10 TICAM1 KLF4 NR1D1 ZNF182 SOX7 ARRB2 TERF2IP ETV7 SOX6 CTNNBIP1 LARP1B EOMES ADAMTS17 SATB1 SIGIRR GRHL3 FOXE1 NEIL1 ZNF165 MACC1 SYK PRKCH ZNF83 GRHL2 ZNF620 PER3 REPIN1 EHF S100A8 VEGFA MXI1 E2F5 MAML3 JADE1 CARD11 NFATC4 KIAA1958 MXD1 HOXA10 ZEB1 NR2F6 RNF166 CASZ1 HES7 FOS PTTG1 TRAPPC9 POLL CERS4 OVOL1 HES5 E2F2 ZNF48 HES6 SCAPER EGR1 MAFB AKNA GRHL1 RAPGEF4 CRTC1 VGLL1 ZBTB48 CEBPA IRF6 S100A9 MAFK TFAP2C TUT4 ZSCAN16 CREG1 ZNF185 NR4A1 MITF GCFC2 ICAM1 ETV1 LGALS9 TRIM29 ADAM8 TGIF1 ZBTB7B KIT OVOL2 CLU PIM1 FOXQ1 SORBS2 DBP TFCP2L1 LGR4 ZNF750 VAV1 NCOA7 CDK7 IL1B ZSCAN31

Column: NIHMS1538149-supplement-2.xlsx-G_2-PCPA_DOWN_GENES-GeneName
Caption: or DMSO, RNA-seq differential gene expression analysis identified many more genes as upregulated (863) (**Tables S1A**)
Genes (534): ZHX1 WDR41 FAM219A ANKRD50 FAXC CHST2 PLEKHO1 GGH FN1 SGK1 SEMA5A SLC2A6 CCN2 CSPG4 LAMA1 COL12A1 LAMC1 TCTN2 CTSS COLGALT1 GALNT5 ATP6V1C2 ANXA6 ARID5B SLC4A3 AXL DOCK1 CNPY4 NAV2 ZP4 SIRPA HIVEP3 FGF5 CLSPN FRMPD4 GNG2 ZNF703 GLI3 MX1 NKX3-1 C1S SLC39A1 VCAN ENG SEMA6D MAPK11 TENM3 KDELR3 ADAM23 EFEMP2 PAPSS2 TNS1 MMP10 NLGN2 GPR161 TRO RTTN SLC2A13 OLFML3 TNF PRSS12 TYRO3 ELP5 TRPS1 SYNE3 C1R IRS1 PNKD RAB32 ECE1 MATN3 ROBO2 MGLL H2AZ1 SYT1 HTR7 APLN CACNB1 NAV3 POPDC1 NT5DC2 PYGO1 ACVR1 GLT8D1 COL27A1 COL5A3 GDF11 CDK18 HEPHL1 MXD3 TIMELESS DDX60L NXPE3 SLC16A9 SPOP FBXO2 ADGRB2 GINS1 CNTNAP1 MCAM ZNF618 GPC6 TAP1 EFHD2 SLC4A4 FAM171B SMARCA1 PANX1 NUAK1 NR2F2 ASL VOPP1 IL24 RBMS3 CPLANE1 SEC24D CCDC8 C3 ST3GAL4 SPHK1 BACE1 FAM114A1 XYLT2 FZD8 PCBP4 FRMD6 BOC HLA-C PDE1C DOCK10 SAMD9L EVA1A APBB1 TK1 GOLIM4 THY1 MARVELD1 RFLNB DCTN1 RHOBTB1 ADGRL2 DENND2B COL5A2 ITPRID2 PCDH7 COL6A1 TNFRSF1A SLC27A3 EFNB3 COL1A2 DSG2 CFL2 LDLRAD2 STAC RRAS FAABTP CDK2AP1 TTC7A CD1D DCBLD1 TUBG2 PCSK7 HLA-F TADA3 COL4A1 SLC9A1 ITM2A COL5A1 TENT5A ANKRD13A PSMD2 KIRREL1 TGFB1I1 CREB3 CENPT POMGNT1 MMP9 GPR176 TMEM45A MICAL1 MID2 LAMB1 PDLIM7 POU2F2 TWSG1 HYI ARHGEF40 RBMS1 NDST1 PPFIA3 RRBP1 TUBA1B TLR3 JAG1 SEMA7A LZTS1 P4HA2 PSRC1 DLG4 IFI35 NEDD9 RAB23 HYAL2 OBSL1 TBKBP1 IFT57 TBC1D1 SCARA3 LPCAT3 PI4KB FSTL1 ENDOD1 GLI1 PDE8A LHFPL6 COL1A1 TEAD2 IFI44 ITGAV FBN1 BLVRB TCF7L1 GOLM1 KLF6 IFIT3 EML1 MB21D2 C11orf24 LSS CYBRD1 ITGB5 GBP3 TAGLN2 MAF LRP1 PCDH18 NAV1 PALM2AKAP2 LIPA RIPOR1 ITGA4 CDC42EP4 ANKRD40 KLHL5 CASP7 SULF2 TP53I11 MAP7D1 SORL1 ARMCX2 MAGED1 MLLT11 CILK1 RHOQ SLITRK5 CD83 DNM3 DSE AP2M1 MMP19 MPP1 GLIPR2 CDC42EP2 CDR2L RBP1 ARHGAP1 GPRIN1 IGFBP4 PLPPR2 ANO4 TAPBP PLAGL1 ERLIN1 PTPRK CDK6 BMP1 XYLT1 CCDC71L MAN1A1 LYPD6 MAGED2 DZIP1 ANGPTL2 IFIT5 MYLK PRKAB2 SUGCT RBM24 PGAP4 L3MBTL3 ST6GALNAC6 IKBKE C18orf54 VEGFC P3H2 CEP128 WSB2 TOX AADAT POFUT2 GLG1 PTGFRN CDK17 PDPN HYCC1 TMEM98 CLIP3 RUSC1 ITM2C MARCKS CDK2 MX2 LUZP1 MFAP5 PRKCA STRIP2 B2M SRPX MAN1B1 SYNPO MAML2 HSPG2 PIGS NYNRIN ANTXR1 AKT3 IGFBP6 PCTP SDK2 EXTL3 PDE5A SGCB ARHGAP31 CD63 L1CAM SPARC TSPAN9 CYGB BIRC5 NID1 GALNT10 RAB27A CA13 MT1E GLCE NRSN2 CCDC28B CKAP4 TRAM2 SERPINH1 TRIM3 ADCY3 CPM NOD1 COL4A2 SSR3 CDH11 GHR CIB2 SYNE1 GALNT2 MMP14 CHSY1 PLOD1 FBN2 PSMB9 SLC35C1 XAF1 LEF1 SLIT3 ROBO1 ANKRD52 EHD3 PPM1K GBP1 PRICKLE1 SNX22 PRSS23 GRIA1 TUBA1C ACSS1 OAS2 MME TMED9 IMPDH1 ARSJ MEIS2 DTX4 IFI6 COL22A1 SMPD1 SNX7 GASK1B FMNL3 GLT8D2 ARHGAP33 IFI30 CENPO MAP1A SDC3 RASA3 PLA2G4A MEX3A DLC1 USP11 CCND3 TGM2 TIMP1 ADAMTS12 LGALS1 ETS1 NFATC1 NEFL SLC38A12 PLA2G7 PTPRS SPATA20 TCF19 S1PR3 OAS3 SIDT2 ADAM10 TRIML2 SLC8A1 ITPRIPL1 KLF10 TENT5B MYH15 ADCY9 HACD4 POSTN PEG10 FHL1 SCN2A NTN1 KIAA0513 SLC39A7 MPDZ KREMEN1 KRT222 CAV1 TXNDC15 PID1 SYNGR1 IL6ST ZFP36L2 ARMCX4 CPED1 PTK7 FKBP14 ZNF827 CTNNAL1 FRMD4A DPYSL3 TGFBI PCSK5 MEIS3 CCDC80 PRCP DNAJB4 CAPN5 ASIC1 MAP4K2 PDE4DIP NACAD ARSI RTN2 PHLDB1 NRG1 P3H3 PLOD3 CERCAM CSF1 IL7R MMP2 S1PR1 PTX3 SV2A ITGA1 LARP6 TGFB1 FLRT2 ANKRD33B FABP3 IFITM1 DSEL SEC61A1 ZNF711 GALNT14 GNL1 LPIN2 TPST1 ITGB1 SCPEP1 MAMDC2 EFNB1 LRRC59 TSHZ2 PIAS3 COL8A1 SULT1E1 RPL22L1 SIRT2 RABAC1 PTGS2 LRP4 NYAP1 MTMR2 EXT2 GDPD5 LAPTM4A LRP3 TUBA1A EXTL2 GJC1 ITGA5 TNC MYADM IL32 DRAM1 DOK4 APBA1 GNG11 RAD54L FSD1 ADAMTS4 ATP2B1 FSTL3 IFITM3 CMTM3 ILK HLA-B CHD3 CDH24
